Paper: PMC4777772
Source: Rummagene, which extracts columns of genes from supplementary tables. Genes are given as human symbols even where the study used another organism, and not in the table's order.

Column: leu2015223a.nxml--Target
Caption: 8 mg/kg dose and 35% for patients who received the higher 16 mg/kg dose (**Table 1**)  Clinical data from mAb-based treatment in patients with MMCD38CS1IL-6BAFFCD74CD138PD-1CD40CD56CXCR4
Genes (8): CD38, IL6, CD40, NCAM1, SDC1, TNFSF13B, CD74, CXCR4
